Paper: PMC1779452
Source: Rummagene, which extracts columns of genes from supplementary tables. Genes are given as human symbols even where the study used another organism, and not in the table's order.

Column: ar2048.nxml--Symbol
Caption: A total of 71**2**  Genes under-expressed in patients with JRAANGAPOECCL3CCL3L1CCL4CCL5CD69CD83CYP19A1DNM1DUSP2EDN3EEF2FOSFOSBGADD45BGNLYGZMAHLA-DRAHNMTHNRPA1HSPB8IL1BLAMR1LGALS1MAPK3NFKBIANR4A1NR4A2NR4A3OSMPLAURPRNPPTGS2PTMARPL32S100A10SOCS1SYT3THBS1TNFAIP3ZFP36
Genes (42): DNM1, EDN3, CCL3, SOCS1, RPSA, LGALS1, FOS, NFKBIA, CYP19A1, S100A10, CCL4, OSM, PLAUR, CD69, EEF2, SYT3, NR4A1, FOSB, HSPB8, HLA-DRA, NR4A2, ZFP36, NR4A3, GADD45B, RPL32, GNLY, GZMA, ANG, CCL5, THBS1, MAPK3, CD83, APOE, DUSP2, PRNP, CCL3L1, TNFAIP3, PTGS2, HNRNPA1, HNMT, IL1B, PTMA
